Source: Rummagene, which extracts columns of genes from supplementary tables. Genes are given as human symbols even where the study used another organism, and not in the table's order.

Genes (21): AP4B1 UBAP1 WASHC5 SPAST NIPA1 RAB3GAP2 AP4M1 ATL1 KIF1C AP4S1 ATP13A2 KIF5A ZFYVE26 SPG11 SLC33A1 KIF1A VPS37A SPART PNPLA6 AP4E1 AP5Z1
Column: cells-10-01678.nxml--SPG
Caption: autophagic pathways are overrepresented with 24 genes whose mutations are directly involved in HSP (**Table 1**)  HSP proteins involved in the endolysosomal system and autophagy. The cellular consequences mentioned here are only in the context of this review, and therefore only include the function of the protein in the endolysosomal and autophagic pathways. All the references to the SPG numbers and their clinical involvement can be found in Hedera et al. or Boutry et al. [11,12]Atlastin-1SpastinNIPA1Strumpellin/ WASHC5KIF5ASpatacsinSpastizinSpartinKIF1A/Unc-104PNPLA6SLC33A1AP4B1AP5Z1TECPR2AP4M1AP4E1AP4S1VPS37AKIF1CRab3GAP2ATP13A2UBAP1VCPVPS53

Genes (21): ZFYVE26 AP4E1 AP5Z1 TECPR2 AP4S1 RAB3GAP2 KIF1C UBAP1 SPAST VPS37A ATL1 SPG11 AP4M1 SLC33A1 VPS53 VCP NIPA1 KIF1A PNPLA6 AP4B1 SPART
Column: cells-10-01678.nxml--Gene

Genes (16): PNPLA6 AP5Z1 UBAP1 VPS53 KIF1C VCP NIPA1 AP4E1 ATP13A2 VPS37A TECPR2 KIF5A AP4S1 AP4B1 AP4M1 SLC33A1
Column: cells-10-01678.nxml--Protein

Paper: PMC8307360
